Paper: PMC6329925
Gene lists read by software from the paper's tables and supplementary files (Rummagene). Names were converted to human gene symbols, whatever the organism studied; row order is not kept.

Column: ijbsv15p0093.nxml--Symbol
Caption: of them, 47 protein-encoding genes (57.32%) were predicted targets of 62 differentially expressed VPA-miRNAs (50.4**1**)  List of the potential miRNA targets among differentially expressed proteins in VPA treated LX2 cellsAHSGALBALCAMANXA11ANXA2ANXA6ATP2B4BAG3BIDC12orf75CD47COPS7BCUL1GPRC5AHECTD1HLA-BHMGA1HNRNPA1HNRNPA2B1HNRNPMHSBP1KRT10LUC7LMFAP1MYL12AMYL12BMYO1ENUDT15NUP133NUP85OS9PPP2CBPRDX3RETSATRILPL2RRAS2S100A11SLC7A1SMARCC2THY1TLDC1TOR1AIP1TUBA1ATUBB3TYMSVAT1LXPO6
Genes (47): AHSG, ALB, ALCAM, ANXA11, ANXA2, ANXA6, ATP2B4, BAG3, BID, C12orf75, CD47, COPS7B, CUL1, GPRC5A, HECTD1, HLA-B, HMGA1, HNRNPA1, HNRNPA2B1, HNRNPM, HSBP1, KRT10, LUC7L, MEAK7, MFAP1, MYL12A, MYL12B, MYO1E, NUDT15, NUP133, NUP85, OS9, PPP2CB, PRDX3, RETSAT, RILPL2, RRAS2, S100A11, SLC7A1, SMARCC2, THY1, TOR1AIP1, TUBA1A, TUBB3, TYMS, VAT1L, XPO6
